Paper: PMC2714309
Source: Rummagene, which extracts columns of genes from supplementary tables. Genes are given as human symbols even where the study used another organism, and not in the table's order.

Column: 1471-2199-10-66.nxml--Gene_name
Caption: Table **2**  Expression Stability of RG Evaluated by NormFinder SoftwareRPLPOTBPPPIAGAPDHB2MACTBBest gene:
Genes (5): ACTB B2M GAPDH PPIA TBP
